Paper: PMC4454531
Gene lists read by software from the paper's tables and supplementary files (Rummagene). Names were converted to human gene symbols, whatever the organism studied; row order is not kept.

Column: pone.0128988.s001.docx-0-Gene_ID
Caption: from the core set were selected; in total 40 such genes were selected (see **S1 Table**)  List of genes included on the resequencing assay.(DOCX)  Click here for additional data file
Genes (101): ACOT6 ADAMTS3 ADCY7 ADGRF4 AFG2A ALS2CL APBA1 APBA2 APP ATP2B4 BSN C3 CALR CAPN1 CASK CASP4 CCDC137 CCDC85B CELF2 CFAP65 CHD4 COL3A1 COL7A1 CTBP1 CTSG DGCR2 DLG1 DLG2 DLG3 DLG4 DPYD EDEM2 EIF5 EP300 ESAM ESR1 FAM3D FASTKD5 FYN GPR153 GRIN2B HDAC1 HDAC3 INPP5A JUN KDM2B KIF17 KLF12 KPNA1 LAMA1 LAMA2 LRP1 MAGEC1 MAP2K1 MAPK14 MTOR MYC NPRL2 NRIP1 NRXN1 OR4C46 PAG1 PDGFB PIK3CB PITPNM1 PLAT PLAUR PLCB1 PLCL2 PLG PML PRKCD PTPN11 RARA RB1CC1 RGS12 SAP30BP SBNO1 SDF4 SHANK3 SHC1 SIN3A SKIL SLC26A7 SLC26A8 SPARC SRC STAT3 TAF9 TEKT5 THBS1 TRAK1 TRIM27 TRRAP UGT1A3 VPS35 WDR11 WNT3A ZNF480 ZNF530 ZNF565

Column: pone.0128988.s002.xlsx-Supp_table_1-Supplementary_Table_1_List_of_genes_included_on_the_resequencing_assay
Caption: List of all coding variants identified in the resequencing assay.(XLSX)  Click here for additional data file
Genes (120): ACOT6 ADAMTS3 ADCY7 ADGRF4 AFG2A ALS2CL APBA1 APBA2 APP ATP2B4 BSN C3 CALR CAPN1 CASK CASP4 CCDC137 CCDC85B CELF2 CFAP65 CHD4 COL3A1 COL7A1 CTBP1 CTSG DGCR2 DLG1 DLG2 DLG3 DLG4 DPYD EDEM2 EIF5 EP300 ESAM ESR1 FAM3D FASTKD5 FYN GABRA1 GABRA2 GABRA3 GABRA4 GABRA5 GABRA6 GABRB1 GABRB2 GABRB3 GABRD GABRE GABRG1 GABRG2 GABRG3 GABRP GABRQ GABRR1 GABRR2 GABRR3 GPR153 GRIN2B HDAC1 HDAC3 INPP5A JUN KDM2B KIF17 KLF12 KPNA1 LAMA1 LAMA2 LRP1 MAGEC1 MAP2K1 MAPK14 MTOR MYC NPRL2 NRIP1 NRXN1 OR4C46 PAG1 PDGFB PIK3CB PITPNM1 PLAT PLAUR PLCB1 PLCL2 PLG PML PRKCD PTPN11 RARA RB1CC1 RGS12 SAP30BP SBNO1 SDF4 SHANK3 SHC1 SIN3A SKIL SLC26A7 SLC26A8 SPARC SRC STAT3 TAF9 TEKT5 THBS1 TRAK1 TRIM27 TRRAP UGT1A3 VPS35 WDR11 WNT3A ZNF480 ZNF530 ZNF565

Column: pone.0128988.s002.xlsx-Supp_table_2-Unnamed_7
Caption: List of all coding variants identified in the resequencing assay.(XLSX)  Click here for additional data file
Genes (100): ACOT6 ADAMTS3 ADCY7 ADGRF4 AFG2A ALS2CL APBA1 APBA2 APP ATP2B4 BSN C3 CALR CAPN1 CASK CASP4 CCDC137 CCDC85B CELF2 CFAP65 CHD4 COL3A1 COL7A1 CTBP1 CTSG DGCR2 DLG1 DLG2 DLG3 DLG4 DPYD EDEM2 EIF5 EP300 ESAM ESR1 FAM3D FYN GPR153 GRIN2B HDAC1 HDAC3 INPP5A JUN KDM2B KIF17 KLF12 KPNA1 LAMA1 LAMA2 LRP1 MAGEC1 MAP2K1 MAPK14 MTOR MYC NPRL2 NRIP1 NRXN1 NUDT6 OR4C46 PAG1 PDGFB PIK3CB PITPNM1 PLAT PLAUR PLCB1 PLCL2 PLG PML PRKCD PTPN11 RARA RB1CC1 RGS12 SAP30BP SBNO1 SDF4 SHANK3 SHC1 SIN3A SKIL SLC26A7 SLC26A8 SPARC SRC STAT3 TAF9 TEKT5 THBS1 TRAK1 TRIM27 TRRAP VPS35 WDR11 WNT3A ZNF480 ZNF530 ZNF565
